Paper: PMC10340463
Source: Rummagene, which extracts columns of genes from supplementary tables. Genes are given as human symbols even where the study used another organism, and not in the table's order.

Column: cells-12-01807.pdf-0-Unnamed_0
Genes (13): CDK5RAP2, MFSD2A, PHC1, CENPE, SASS6, ASPM, CEP135, MCPH1, WDR62, ZNF335, CDK6, STIL, ANKLE2

Column: cells-12-01807.pdf-1-Unnamed_0
Genes (20): LMNB2, NUP37, KIF14, NCAPD3, TRAPPC14, LMNB1, BUB1, CEP63, CIT, PCNT, NCAPD2, WDFY3, ATR, COPB2, RRP7A, NCAPH, NIN, TRAIP, RBBP8, PDCD6IP
